Paper: PMC7823179
Gene lists read by software from the paper's tables and supplementary files (Rummagene). Names were converted to human gene symbols, whatever the organism studied; row order is not kept.

Column: 10489_2020_Article_2122.nxml--Fn
Caption: algorithms for S1 set (F1 − F10) and (F11 − F17) respectively. Furthermore, Tables **6**  Comparative analysis of existing and new algorithms for mean fitness values over 30 runs on the CEC2013 benchmark functions (C1 − C10) for considered dimensionsC1C2C3C4C5C6C7C8C9C10
Genes (8): C12orf57, C2, C3, C4A, C5, C6, C7, C9
